Paper: PMC11142772
Source: Rummagene, which extracts columns of genes from supplementary tables. Genes are given as human symbols even where the study used another organism, and not in the table's order.

Column: medi-103-e38378.nxml-Table_2-Gene_symbol
Genes (5): BUB1 DLGAP5 CDK1 CCNB1 BUB1B

Column: medi-103-e38378-s003.docx-0-TF
Genes (10): STAT2 NANOG STAT1 NR3C1 STAT5A ESR1 E2F4 FOXM1 CBX2 CEBPB

Column: medi-103-e38378-s006.docx-0-Name
Genes (15): NUF2 BUB1B KIF2C KIF20A CENPA BUB1 ASPM HJURP CDC20 CDK1 CCNB1 DLGAP5 CCNB2 AURKB TPX2
